Paper: PMC12480851
Gene lists read by software from the paper's tables and supplementary files (Rummagene). Names were converted to human gene symbols, whatever the organism studied; row order is not kept.

Column: 41598_2025_Article_18852.nxml-Table_1-Gene
Genes (14): DIAPH1 EYA4 GRHL2 GSDME KCNQ4 MYH14 MYH9 MYO6 MYO7A P2RX2 TECTA TJP2 TRIOBP WFS1

Column: 41598_2025_18852_MOESM1_ESM.pdf-0-Unnamed_0
Genes (29): ADCY1 AIFM1 ATP2B2 BDP1 BSND CABP2 CDC14A CDH23 CIB2 CLDN14 CLDN9 CLIC5 DCDC2 ELMOD3 EPS8 EPS8L2 ESPN ESRP1 ESRRB GAB1 GIPC3 GRAP GRXCR1 GSDME MAP1B RIPOR2 SCD5 SLC12A2 SLC44A4

Column: 41598_2025_18852_MOESM1_ESM.pdf-1-GRXCR2
Genes (31): HGF ILDR1 KARS1 LHFPL5 LOXHD1 LRTOMT MARVELD2 MET MPZL2 MSRB3 MYO15A MYO3A NARS2 OTOA OTOF OTOG OTOGL PCDH15 PDZD7 PJVK PNPT1 POU3F4 PPIP5K2 RDX ROR1 S1PR2 SERPINB6 SLC22A4 SLC26A4 SLC26A5 SPNS2

Column: 41598_2025_18852_MOESM1_ESM.pdf-2-SYNE4
Genes (29): ACTG1 CCDC50 CD164 CEACAM16 COCH COL11A1 CRYM DIAPH1 DIAPH3 DMXL2 EYA4 GJB3 GPSM2 GRHL2 HOMER2 IFNLR1 KCNQ4 KITLG LMX1A MCM2 TMEM132E TMIE TMPRSS3 TPRN TRIOBP TSPEAR USH1C WBP2 WHRN

Column: 41598_2025_18852_MOESM1_ESM.pdf-3-MYH14
Genes (27): COL11A2 COL4A6 DIABLO GJB2 GJB6 MYH9 MYO6 MYO7A NLRP3 OSBPL2 P2RX2 PDE1C PLS1 POU4F3 PRPS1 PTPRQ REST SIX1 SLC17A8 SMPX TBC1D24 TECTA TJP2 TMC1 TNC TRRAP WFS1

Column: 41598_2025_18852_MOESM1_ESM.pdf-15-Unnamed_0
Genes (6): EYA4 KCNQ4 MYH14 MYH9 MYO7A WFS1

Column: 41598_2025_18852_MOESM1_ESM.pdf-26-TMPRSS3
Genes (6): LOXHD1 MARVELD2 MYO7A OTOG PCDH15 STRC
